Gene lists read by software from the paper's tables and supplementary files (Rummagene). Names were converted to human gene symbols, whatever the organism studied; row order is not kept.

Genes (15): MAPK10 MAP2K2 ADRB1 MAP3K8 MAPK11 MAPK1 MAPK9 MAP2K1 ADRB2 CHUK MAPK3 TNF MAPK8 IRAK4 MAPK14
Column: cimb-47-00798.nxml-Table_2-Targets

Paper: PMC12563024
